Paper: PMC11298316
Gene lists read by software from the paper's tables and supplementary files (Rummagene). Names were converted to human gene symbols, whatever the organism studied; row order is not kept.

Column: JCMM-28-e18511-s004.csv--Supplementary_Table_1_GO_and_KEGG_enrichment_analysis
Genes (592): CXCR4, ANXA1, ANK3, LHFPL6, PRIM1, MTSS1, SKA2, PRRG2, HAGHL, RAB20, MACC1, PSAP, H2BC21, TMEM263, CRTAM, CENPF, VCAN, CHEK1, ELF3, BTK, MYO1F, NQO1, PPP1R14B, ANPEP, CSF2RA, SSPN, FAM177B, HLA-DQA1, RPS6, SMPDL3A, H4C3, CYB5A, CKAP2L, IFT81, NOTCH4, DNAAF4, DYSF, PLEKHG3, KIF9, HCST, MAP9, SAT1, TCIRG1, WIPI1, MSRB1, RNASE2, SCGB3A1, FOS, IL18R1, ANG, SAMHD1, MIS18A, CEBPD, IL1B, H2BC5, RGS2, ARRDC4, IFIT2, CD300LF, ABHD15, ARHGAP18, RXRA, ST3GAL4, TKTL1, RNF130, KMO, PGD, SERPINA1, BACH2, MMRN1, LRP5, SELPLG, APEX1, RNF144B, PRKAR2B, LIMCH1, CST3, LGALS1, LYST, PARPBP, S100A6, ITGAM, HPGD, SSBP2, CCL5, FGR, H2AC8, GULP1, RASGRP3, HMGN1, GCSH, TM7SF2, ZFAND5, NCF2, STXBP2, SLC22A23, APLF, KCNE1, NUSAP1, APMAP, SPIB, HERPUD1, GAPDH, TMEM204, IGLL1, PLPP1, GPR183, SPECC1, SMC4, NFKBIA, TRIP13, UGDH, DNASE1L3, PTMA, MFGE8, SCD, AVPI1, SMIM1, EFHD2, TSPAN2, STAB1, AHNAK, RGS1, ADI1, SMC2, TLR4, CKAP4, PATL2, FBXO32, STMN1, NAV2, MPEG1, VMP1, CCNE2, NAMPT, STEAP4, H4C8, CENPU, RORC, KCNE3, NUCKS1, CNFN, CCDC171, IFNGR1, AURKB, PRDX2, S100A4, NCF4, S100B, MYCL, PRDX1, LIG1, VWA5A, TMSB4X, LAIR1, DAPP1, BARD1, IFIT3, ADAM28, APLP2, CST7, RBMS3, CLDN7, SLC43A3, BCL7A, TESC, TENT5A, CPVL, MYO6, VSIR, NRGN, CD40, CYP2U1, KCNMB1, MPZL2, PTP4A3, CDCA7, HLA-DQB2, CALCRL, AOAH, CMC1, CREB3L4, DOCK5, CTTN, RGCC, ZFP36, CADM1, SQLE, EPHX1, PAK1, RASSF4, S100A8, GIMAP7, JUP, SERPINF2, CMTM2, RORA, TSPAN15, CCL23, NEDD4L, MEFV, HPS4, SLC11A1, KIT, PCBD1, P2RY6, CCSER1, TMEM106C, PKP4, XCL2, CDK1, C21orf58, CKS2, COL9A3, CDC42BPA, ANP32B, CTSD, YWHAE, NSG1, LEF1, PTGDS, THBD, IMPDH2, BTBD3, ADGRG1, CKB, TNFRSF4, EBF1, CSTA, CRISPLD1, KLRD1, CLIC2, RAB27B, STX7, SDC4, EREG, RAB3B, HADH, AK4, SPTBN1, TRIM2, LRRC25, CENPN, TBC1D16, DUSP1, S100A12, SPINT2, FTH1, ANLN, TPX2, VIM, MPC2, DMKN, MYH10, NEXN, GBP1, TYROBP, ST6GAL1, CLEC11A, FNBP1L, GASK1B, CEP70, HNRNPA1, S100A9, KRT18, CNTLN, ID2, UBE2T, ADRB2, BCAM, PTMS, PDLIM7, H1-4, ITGB2, NAF1, HLA-DRB1, KRTCAP3, RPS6KA4, SIDT1, ARHGAP29, CLIC3, COL6A2, RUNX3, ACSL1, EGFL7, GLIPR2, AKR1C3, TCF19, CPNE7, IL13RA1, CD9, CD4, SLC43A2, CTDSPL, APOC1, CD300C, CCPG1, CMBL, FBN1, TUBA1B, MT1X, AP1S2, MS4A7, PHGDH, SERPINB9, CLN8, ZFP36L2, TSC22D1, HAUS1, TMEM98, GLIPR1, IGFBP7, HEG1, HSPD1, TSPYL2, CCDC121, CTTNBP2NL, TSPO, FHIT, MEI1, PTGS1, BIK, TNFRSF1B, CTSS, SAMSN1, CFH, PIM2, MS4A6A, HMGN2, SCIMP, NR4A2, SLC25A29, NOSIP, ICA1, SMARCA1, CBX5, ARL4A, RAD51AP1, AK5, COTL1, REXO2, WEE1, VDR, ALOX5AP, GRN, MT1G, LGALS3, ITGA10, RNASET2, ITGB3BP, MCL1, CES1, HSPB1, TGFBR3, MCAM, CD300LB, ITGAX, PFKFB2, TK1, HYAL2, NPL, RBM47, IRF8, MKI67, MCM8, CCL4, ENTPD1, CLCN4, ANXA5, MAPT, GUCY1A1, CLCN5, SCCPDH, SERPINI1, COL18A1, LILRA5, CDK6, PHETA1, KIF4A, PFN1, TMC5, TTC39A, NKG7, AGTRAP, RDH10, ITGA8, RNF152, CYSLTR1, ZNF331, POLB, CFAP119, KNSTRN, ASGR1, IL2RB, CYSTM1, LAMC1, PRSS23, SNRPE, NFE2L3, CD74, EIF5A, MAL, FXYD2, PON2, SKAP2, ADAM15, CIITA, MCM6, DBN1, DENND2C, UPK3A, CAV1, CDCA7L, CCDC88A, CXCL16, CRIP2, TSPAN4, FCGR3A, CD8A, CCDC34, CTSH, PCLAF, CYBB, NPDC1, IL10, NPM1, SOCS2, HOPX, SELENBP1, FTL, CERS4, DYNC2I2, DIAPH3, PAPSS1, TFEC, PYCARD, PPIF, TMEM141, HNMT, FOSB, IRS2, LRP1, PTGR1, CD300A, NET1, RBFOX3, GRB10, CFD, BST1, PTGER2, PDLIM5, SYK, ID3, SNX22, LXN, SLC39A4, EFNA1, TMEM150C, PELI1, WARS1, IFITM2, HLA-DOA, PAIP2B, IL7R, DHFR, ANXA2, LILRA1, FRMD4A, ST14, LY86, GAS6, MEGF9, CYBA, PMP22, SPATS2L, ENAH, NR1H3, PLEK, FCN1, TFR2, FCER1G, CAMSAP2, TASL, CAPG, GSTP1, FCGRT, PDLIM3, ASGR2, HOXA9, CCND1, LILRB2, SPDL1, TUBB, PKIB, ACSM3, BCAT1, SNRNP25, CMTM8, CD247, CXADR, KLF6, BHLHE41, STAP2, MCOLN1, CDCA3, PSAT1, DAB2, GPBAR1, CD37, C19orf33, HSD17B4, MAFB, RPL22L1, GADD45G, TRPM4, RGS3, NDRG2, PTK2, APOBEC3C, ACTB, CTSL, TOP2A, AKAP12, PYCR1, PLTP, CD79A, ZNF503, TMEM217, TOP2B, OTULINL, TNS1, SYCP2, SLC30A4, SOX4, PDLIM1, TLCD4, CPPED1, PRSS21, G0S2, H1-1, ITM2A, DOK2, REL, CD33, NFKBID, CLEC7A, HSPE1, TYMP, S100A10, BUB1, LRFN4, RBP7, SRGN, TXLNB, NPC2, TSC22D3, SERINC2, NPM3, S100A11, CD59, GOLM1, CCL3, LAPTM4B, CTSZ, HELLS, ORC6, TBXAS1, CD160, ACP3, SPRY2, BATF3, TIFA, H1-0, EOMES, CD84, CPM, GCA, CD68, CD22, PCNA, LMO2, TPD52, NBL1, MFSD2B, CCR6, GLI4, TTC38, HLA-DOB, GUCY1B1, CRIM1, KIF5C, CDH23
